Source: Rummagene, which extracts columns of genes from supplementary tables. Genes are given as human symbols even where the study used another organism, and not in the table's order.

Genes (23): APAF1 BAX BBC3 BCL2L1 BID BNIP3L CARD9 CASP1 CASP4 CFLAR CRADD HRK MCL1 NFKBIB NLRP12 RELB RIPK2 TBK1 TNFRSF10A TNFRSF1A TNFRSF21 TNFRSF25 TNFSF10
Column: 12885_2018_4852_MOESM7_ESM.docx-0-Primary_Name
Caption: SKBR3-L cells compared to SKBR3-Par cells. Based on microarray gene expression data (Additional file **7**)  Expression data for differentially expressed apoptosis related genes in SKBR3 and SKBR3-L cells. Expression data for differentially expressed apoptosis related genes in SKBR3 and SKBR3-L cells (> 1.6-fold change in expression, p < 0.05). (DOCX 15 kb)

Paper: PMC6180577
